Source: Rummagene, which extracts columns of genes from supplementary tables. Genes are given as human symbols even where the study used another organism, and not in the table's order.

Genes (23): GRID2, TMPRSS15, PCDH17, CLEC12A, TMTC1, CTNNA3, CLCA1, DDIT4L, MPPED2, STAP1, AGAP1, RXFP1, PAM, IGF2, NRCAM, ENPEP, PTPRM, EPB41L4A, SGMS2, FAM171B, TDRD9, CYSLTR2, NCKAP1
Column: gm509-S3.xlsx-Table_S1-Unnamed_5
Caption: given gene, which is the case in the simulations. We found that there were **3**  Additional file 3: Table S1A comparison of ranks between the Zscore and OD methods  Click here for file

Genes (5): ROR1, TEK, TNK1, EPHB2, EPHB6
Column: gm509-S4.xlsx-Table_S2-Unnamed_1
Caption: sample T119, which had an siRNA hit for ROR1 (Table S2 in Additional file **4**)  Additional file 4: Table S2A summary of the siRNA hits for the 12 patient samples  Click here for file

Paper: PMC3971350
